Source: Rummagene, which extracts columns of genes from supplementary tables. Genes are given as human symbols even where the study used another organism, and not in the table's order.

Genes (8): MYPN TCAP PLEC GSK3B CDH2 DGKD MYH7 TTN
Column: 12864_2025_11323_MOESM1_ESM.pdf-1-TTN

Genes (11): CHD7 RBM20 LMNA AFF4 TNNT2 FBN2 BRAF TRPM4 TTN DMD LAMA2
Column: 12864_2025_11323_MOESM1_ESM.pdf-3-LMNA

Genes (6): SCN5A MYBPC2 CSRP3 LAMA2 TTN MYPN
Column: 12864_2025_11323_MOESM1_ESM.pdf-14-TTN

Genes (9): MYRF MYPN MYH7 LDB3 MYBPC2 JUP PLEC TTN CHRM2
Column: 12864_2025_11323_MOESM1_ESM.pdf-15-KLHL24

Genes (8): TCAP DSP SDHA LDB3 TTN PKP2 PCSK9 MYPN
Column: 12864_2025_11323_MOESM1_ESM.pdf-18-TNNI3K

Genes (8): ABCC9 ACADVL ABCC6 ACTN2 AARS2 ACTA1 ACTC1 ACAD9
Column: 12864_2025_11323_MOESM1_ESM.pdf-21-Gene

Genes (8): BRAF ALMS1 BAG3 APOA1 ANO5 AGK ALPK3 AGL
Column: 12864_2025_11323_MOESM1_ESM.pdf-22-Gene

Genes (8): COX15 CASZ1 CHRM2 CASQ2 CDH2 CALR3 CAPN3 CBL
Column: 12864_2025_11323_MOESM1_ESM.pdf-23-Gene

Genes (7): CRYAB CSRP3 CPT2 DBH CTNNA3 DES DMD
Column: 12864_2025_11323_MOESM1_ESM.pdf-24-Gene

Genes (7): DOLK DSC2 DPM3 DSG2 DNAJC19 DTNA DSP
Column: 12864_2025_11323_MOESM1_ESM.pdf-25-Gene

Genes (8): ETFA ETFB DYSF EPG5 EMD ETFDH EEF1A2 ELAC2
Column: 12864_2025_11323_MOESM1_ESM.pdf-26-Gene

Genes (7): FKTN FKRP FHL1 FBXO32 FHOD3 FOXD4 FBXL4
Column: 12864_2025_11323_MOESM1_ESM.pdf-27-Gene

Genes (7): GAA GATAD1 GATA6 FOXRED1 GBE1 FXN GATC
Column: 12864_2025_11323_MOESM1_ESM.pdf-28-Gene

Genes (8): GUSB GFM1 GSK3B GLA GTPBP3 GLB1 GMPPB HADHA
Column: 12864_2025_11323_MOESM1_ESM.pdf-29-Gene

Genes (8): HRAS HFE HAND1 HCN4 IDUA CRPPA JPH2 ILK
Column: 12864_2025_11323_MOESM1_ESM.pdf-30-Gene

Genes (7): LDB3 KLHL24 LAMA2 JUP LARGE1 LEMD2 LAMP2
Column: 12864_2025_11323_MOESM1_ESM.pdf-31-Unnamed_1

Genes (7): MLYCD MIPEP MT-CO1 MT-ATP8 MT-CO3 MT-ATP6 MT-CO2
Column: 12864_2025_11323_MOESM1_ESM.pdf-33-Gene

Genes (8): MT-CYB MT-ND4L MT-ND1 MT-ND3 MT-ND6 MT-ND5 MT-ND4 MT-ND2
Column: 12864_2025_11323_MOESM1_ESM.pdf-34-Gene

Genes (6): MYBPC3 MYH7 MYL2 MYBPHL MYL3 MYH6
Column: 12864_2025_11323_MOESM1_ESM.pdf-38-Gene

Genes (8): NF1 NEXN NDUFAF2 MYOT MYPN MYL4 MYRF NKX2-5
Column: 12864_2025_11323_MOESM1_ESM.pdf-39-Gene

Genes (8): PKP2 PCCA NRAP PLEC NRAS PCCB PLEKHM2 NONO
Column: 12864_2025_11323_MOESM1_ESM.pdf-40-Gene

Genes (8): PPA2 PTPN11 PRDM16 PRKAG2 PPP1CB PNPLA2 PLN PPCS
Column: 12864_2025_11323_MOESM1_ESM.pdf-41-Unnamed_1

Genes (8): RBM20 RMND1 RRAS RIT1 RASA2 RAF1 RBCK1 QRSL1
Column: 12864_2025_11323_MOESM1_ESM.pdf-42-Gene

Genes (7): SCNN1B RYR2 SCO1 SCO2 SCNN1G SDHA SCN5A
Column: 12864_2025_11323_MOESM1_ESM.pdf-43-Gene

Genes (8): SLC22A5 SGCD SGCA SGCB SGCG SELENON SLC25A20 SHOC2
Column: 12864_2025_11323_MOESM1_ESM.pdf-44-Gene

Genes (7): SPRED1 SPEG SOS2 TAB2 SOS1 SMCHD1 SLC25A4
Column: 12864_2025_11323_MOESM1_ESM.pdf-45-Gene

Genes (8): TNNI3 TGFB3 TMEM43 TMEM70 TNNC1 TBX20 TCAP TBX5
Column: 12864_2025_11323_MOESM1_ESM.pdf-46-Gene

Genes (7): TTN TSFM TNNT2 TRIM32 TOR1AIP1 TPM1 TNNI3K
Column: 12864_2025_11323_MOESM1_ESM.pdf-47-Gene

Genes (5): VPS13A VCP VCL XK TTR
Column: 12864_2025_11323_MOESM1_ESM.pdf-48-Unnamed_3

Paper: PMC11834636
